Paper: PMC12619170
Gene lists read by software from the paper's tables and supplementary files (Rummagene). Names were converted to human gene symbols, whatever the organism studied; row order is not kept.

Column: 13018_2025_6413_MOESM1_ESM.docx-0-Gene
Genes (5): BACH1, FN1, GAPDH, ITGB1, RUNX2
